Gene lists read by software from the paper's tables and supplementary files (Rummagene). Names were converted to human gene symbols, whatever the organism studied; row order is not kept.

Genes (5): GPANK1, C6orf47, BAG6, PRB3, CLIC1
Column: OpenVetJ-14-2280.nxml-Table_1-Group; OpenVetJ-14-2280.nxml-Table_2-Group; OpenVetJ-14-2280.nxml-Table_3-Group; OpenVetJ-14-2280.nxml-Table_4-Group; OpenVetJ-14-2280.nxml-Table_5-Group

Paper: PMC11563602
